Gene lists read by software from the paper's tables and supplementary files (Rummagene). Names were converted to human gene symbols, whatever the organism studied; row order is not kept.

Genes (33): ACSS1 ALDH1A1 ALDH3A1 ANGPT1 ARSB B4GALNT3 C4B CAMP CHRND CKAP4 COL1A1 ELANE ENTPD3 FASN FCGR2B FN1 GNG11 HHIP LMNB2 MAOB MYO1B NCEH1 PGAP1 SELENBP1 SEMA3D SGCD SLC16A3 SNX18 SORD SPP1 SRM TNXB UBE2L6
Column: 41467_2022_35359_MOESM3_ESM.xlsx-FigureS2-Genes

Genes (64): AGT AKT1 ANXA7 BDNF CCN2 CCN5 CHUK CSF1 CXCL12 CXCL3 EFNB2 EGFR EIF2AK3 ERBB2 ERBB3 ERN1 FGFR1 FGFR2 GDF11 HGF IFNG IGF2 IKBKB IKBKG IL1A IL1B IL33 IL4 IL5 IL6 INHBB INSR IPMK ITPR2 JAK1 KITLG LIF MAP2K1 MAP3K1 MAP3K8 MAP4K4 MERTK MKNK1 MSTN MTOR NAMPT ORAI1 PAK2 PIK3CG PKD1 PRKAA1 PRKAA2 PTK2 ROCK1 ROCK2 SRC STK11 TGFB1 TGFB2 TIMP1 TNF TNFSF11 TRPM8 WNT3A
Column: 41467_2022_35359_MOESM3_ESM.xlsx-FigureS3B-Upstream_Regulator

Genes (5): AKT2 AKT3 INSR IRS4 PIK3CA
Column: 41467_2022_35359_MOESM3_ESM.xlsx-FigureS4D-Gene_symbol

Paper: PMC9832042
